Paper: PMC8020338
Gene lists read by software from the paper's tables and supplementary files (Rummagene). Names were converted to human gene symbols, whatever the organism studied; row order is not kept.

Column: fvets-08-619759.nxml--Gene_symbol
Caption: showed a downregulated expression only in the 24-h results of both the culture models (**Table 3**)  DEGs identified for each model and each timeSIRPB1HTR1DMLLT11SORBS2TMEM273GRIA4ADGRD1ANKRD66MRVI1WDR31FMN2LGR6FGFR2DHRS3SLC27A6SERTAD4ADGRF1FZD1CD180SMAD6SYPL2HUNKTRPM2PADI4RAB36NIPAL1CAVIN1TRIM72
Genes (28): SERTAD4, ADGRD1, PADI4, SYPL2, TMEM273, SORBS2, CAVIN1, RAB36, FGFR2, TRIM72, FZD1, IRAG1, LGR6, DHRS3, ADGRF1, MLLT11, SMAD6, CD180, SIRPB1, WDR31, TRPM2, HTR1D, ANKRD66, NIPAL1, SLC27A6, HUNK, FMN2, GRIA4
